Paper: PMC6200248
Source: Rummagene, which extracts columns of genes from supplementary tables. Genes are given as human symbols even where the study used another organism, and not in the table's order.

Column: pone.0206032.s002.docx-5-SCHOOL_PERFORMANCE_SP_Please_CIRCLE_one_number_that_represents_your_grade_in_each_school_subject
Caption: This file contains questionnaire in English language.(DOCX)  Click here for additional data file
Genes (6): SP1, SP7, SP4, SP6, SP2, SP3
